Paper: PMC7192511
Source: Rummagene, which extracts columns of genes from supplementary tables. Genes are given as human symbols even where the study used another organism, and not in the table's order.

Column: pgen.1008642.s004.xlsx-Sheet1-S2_Table_Putatively_oncogenic_somatic_mutations_in_matched_tumor-normal_sequencing_cohort
Caption: pathway genes, though none other than TP53 that were recurrent at the gene level (**S2 Table**)  Putatively oncogenic somatic mutations in matched tumor-normal sequencing cohort.(XLSX)  Click here for additional data file
Genes (15): JAKMIP1, JAK3, TOP3A, MMP13, PTPN11, SDK1, ZNF132, SIM1, TP53, WAC, ANKRD12, SFMBT2, TSC2, BCL3, SIRT1
